Paper: PMC5263155
Source: Rummagene, which extracts columns of genes from supplementary tables. Genes are given as human symbols even where the study used another organism, and not in the table's order.

Column: fmicb-08-00077.nxml--Assignment_s
Caption: Table **2**  Chemical shift assignment (NMR data) of the biosurfactant produced by B. safensis PHA3C1C2C3C4C5C6OCH3COOH
Genes (5): C6, C2, C5, C3, C4A
